Source: Rummagene, which extracts columns of genes from supplementary tables. Genes are given as human symbols even where the study used another organism, and not in the table's order.

Genes (6): ACE, AKT1, HIF1A, MMP9, PTGS2, TNF
Column: dddt-18-3361.nxml-Table_4-Target

Paper: PMC11297588
